Gene lists read by software from the paper's tables and supplementary files (Rummagene). Names were converted to human gene symbols, whatever the organism studied; row order is not kept.

Genes (776): CFAP36, CMIP, TFF3, PSAP, PDXDC1, EEF1B2, RPS26, MYOF, LAP3, EEF2, CCT3, STOML2, SET, INSR, CYB5A, CITED4, TPGS2, IDS, IFI35, PERP, HERC5, RPL21, SAA1, HMGA1, CANX, MSMB, WDR38, NT5C3A, RPS4X, ARPC1B, PARP14, SNTN, PSCA, HERC6, NEK10, C3, NUCKS1, GBP1, IFIH1, LCN2, MMP13, CPD, SERPINE2, CD68, PLPPR3, TMEM190, PLAAT4, DYNC2H1, NELFE, ADAR, CDS1, B9D2, BBC3, SPAG17, MSI2, AFDN, HECTD1, CTXN1, BIRC3, TNFSF13B, EIF3J, KRT15, DAAM1, CALM1, MUC12, HACD4, CNTRL, XBP1, TPM4, CCDC78, RTN4, SAMD9L, CXCL9, BPIFA1, NUCLEOLIN, NEK1, DYNLT2B, IFIT2, B2M, CHST6, DUOX2, HSP90AA1, DYNC2I1, HSPB1, TXNRD1, CFAP90, LYNX1, MT-ND5, HOATZ, HMGCS1, PTHLH, IGFBP3, RSPH9, PTP4A2, MYD88, MARCKS, ROPN1L, IGFBP6, ARPC1A, TARS1, HSPE1, IFT27, EPSTI1, TCEAL9, ATP5F1B, ALDH3A1, SLC25A5, MMP9, FTL, PSMA7, RHOBTB3, NSA2, MUC5B, S100P, IDO1, APOL1, DNAH5, GJA1, FXYD3, KRT5, PML, MIF, ALDH1A1, CRIP1, STAT2, BBOF1, TMC5, PRKAR1A, CFAP251, ENKUR, AURKAIP1, AGR2, CDK6, CALM2, ODF2L, AMTN, PIERCE1, SHISA5, TMF1, RP1, RDH10, CCND1, FST, WFDC2, FADS2, FGFBP1, RTP4, TXNDC17, RNASE1, PPP1R14B, HDLBP, ACTG1, HIPK1, CXCL17, SLC38A5, AMIGO2, RPS8, XAF1, RABGAP1L, EIF3A, CDK1, VPS13D, MYCBP, APOBEC4, MAP1A, IFITM1, PSMB8, NUB1, HYDIN, ENO1, KTN1, HSPA8, P4HB, RPS3A, IL6, TUBA1C, SQLE, SRM, CFAP53, MT-ATP8, NCOA7, EIF5B, CFAP298, CIBAR2, RIIAD1, MAP7, ARMC3, VIM, SRI, RPL7A, KRT7, TNFSF14, FOXJ1, LRRIQ1, EIF3E, CCL2, HES1, SAMD9, ZC3HAV1, CFAP276, IFIT1, SERPINF1, FOSB, SP100, ENAH, ABHD2, KRT4, LAMC2, TAP1, APOL2, RNF145, ERICH3, PMAIP1, TMSB10, PHTF1, BTF3, STATH, FHAD1, KRT17, IFI16, LRP11, CCDC39, CC2D2A, RPN2, MUC13, LITAF, RPLP0, ITGAV, ITM2B, BPIFA2, HRAS, FAM227A, CDH6, FYB1, MCUB, TCP1, MYO10, RBMX, YWHAZ, KRT23, DST, PCGF5, PSMB9, EIF2S2, MORF4L1, CIMIP6, RACK1, DNAI7, AKAP9, WARS1, TMT1A, FAM81B, TEX26, RPAP3, TNFRSF12A, TPPP3, EFHC1, NUPR1, RPL13, AKR1C2, VMO1, YWHAE, RPS25, RBM45, CP, CFAP97, CFL1, CEP350, FDFT1, KLF4, HMGB1, CCNA1, ADIRF, ZNF688, TXNIP, IFI6, EI24, LDHA, HMGN1, IFT57, RNF213, LIMS1, SPATS2L, GMPR, DYNLT1, NPM1, EIF5A, TAX1BP1, RPS24, STEAP4, UBE2L6, MX2, RPL5, FABP5, KIAA1671, GOLGA4, ST13, PRP4K, PI3, SLFN5, BST2, H2AZ1, EREG, RPL8, UBXN10, AHNAK2, CFAP126, RPS10, ELF3, IRF1, MNS1, EIF1, PTPRF, CLU, MT1E, SLC34A2, METAP2, ZBBX, NPHP1, RDX, LGALS9, ARPC2, PNPT1, BATF2, ATP12A, TBCA, MARCKSL1, ANLN, PLSCR1, HSPD1, RB1CC1, HEBP2, EIF4G2, AP2B1, DDX5, MAP9, JUN, IFI27, ETV7, POLR2L, CD38, CFAP43, FAM107B, ARLN, CCDC170, YBX3, RFX3, RPS2, CDHR4, PABPC4, EVL, RAMP1, IQCE, HES4, EIF2AK2, RPL30, TRIM25, RAN, HLA-A, NR2F2, DYNC2LI1, MGST1, CFLAR, IFIT3, MAP3K19, CCNO, KRT6A, NFKBIA, ANKRD11, TRAM1, TUBA4B, BAG1, ATP2A2, PIP, RPS9, PLAAT2, LAMP3, PFN1, SLC25A6, CXCL1, IFNL2, MT-CO2, PGK1, CEP126, CXCL11, HLA-B, RPL10, CD24, OMG, CIMAP1B, IFITM3, GFM1, LPP, SCO2, PARP9, RNF114, CSTA, CCDC80, RPL36A, DYDC2, EDN1, GPX2, NINJ1, KDM1B, SERPINB3, CCDC74A, TINAGL1, CXXC5, CCDC181, CXCL8, DNAH6, NAP1L1, CCT6A, TMEM231, CLEC7A, ITGA6, TGFBI, RFX2, SYAP1, PSMA4, DNAAF1, TTC3, COPRS, TPI1, SPTAN1, ZMYND10, LDLRAD1, ALOX15, CYP26A1, DDX60, SERPINB1, TIMP1, DUSP1, AHNAK, APOBEC3G, YBX1, WDR49, IGFBP5, DYNC1I2, VPS13C, CFAP300, C11orf97, MYL9, SOX4, RPGRIP1L, INSIG1, HSPA1A, MTDH, AK9, CALD1, RPL23, GOLGB1, KPNA3, CAVIN1, CCN2, IFT54, HNRNPA1, MESP1, ANKRD36C, LY6E, CENPF, CD59, FLNA, HNRNPM, SPATA6, IGFBP2, TUBA1A, MORN2, HLA-E, CAPS, ESRRA, MT2A, AREG, GCC2, CNP, UFC1, NET1, NUCB2, IFT56, CFAP45, CETN2, TIPE1, CDC20B, ALDH1A3, TCHH, PSAT1, PRKAR2A, SPON2, TCF7, CCND2, AQP3, PMEPA1, RSPH1, DNAH9, IFNL1, PLEKHA4, PPIL6, SPRR1B, MAL2, PAPOLA, CHORDC1, C12orf75, TP63, C21orf58, GLRX, DDX60L, KIF21A, LGALS7B, MX1, GJB2, SUN1, DSTN, CEACAM1, PTMA, SMIM22, RPL7, GIPC1, SAT1, IRF7, DDX21, TNFSF10, MYEF2, LYPD2, SGO2, CTSS, IGFBP7, SOCS1, SLC25A3, USP18, COXFA4L3, RPS19BP1, NDUFAF3, LIMA1, RPL14, AQP5, FCF1, HERPUD1, RAB11FIP1, CCT4, CCL20, SPEF2, DEUP1, KRT19, FAM216B, TAGLN, OAS1, PARP12, LMO4, RUVBL2, JPT1, CAV1, AKAP12, CCDC146, S100A14, TPT1, TENT5A, GNAS, BASP1, CBX3, MT-ND4L, ALDH3B1, GLUL, S100A2, HSPBP1, TRIM38, TM4SF1, LRRC34, ID1, KLHL5, SLC25A28, RIGI, PPP1R2, NARS1, HEATR5A, AKR1A1, CCP110, ARHGAP18, SAXO2, IDH2, ANXA5, TAX1BP3, KRT16, CLINT1, IFI44, TRIM56, IFNL3, KRT13, CHST9, FTH1, TFPI2, TBL1XR1, CCDC171, TNFAIP3, PLAT, GALNT1, MMP10, RPS20, DZIP3, EMC4, LGALS1, PLAUR, SRSF9, DPY30, IFIT5, RSAD2, RUVBL1, RGCC, CEACAM5, DUOXA2, ACTN1, GBP4, TUBB, NWD1, SLC44A4, PSMD10, OASL, S100A6, APOL6, RARRES1, ATP10B, ZDHHC1, ITGA2, AKR7A2, TMA7, TNC, IL1R1, ISG15, MAP1B, IFNB1, PABPC1, AGR3, CXCL6, PRSS23, ITGB1, H1-2, DMKN, TUBA1B, TRIM22, ACTB, UPK1B, SP110, KRT14, IFITM2, TOP2A, RPSA, RPL6, ENDOG, SMAD5, RPL17, PIGR, FOS, RSPH4A, PA2G4, IL1RN, XRRA1, ZNF106, SYNE1, DTHD1, SLPI, ZNFX1, STMN1, LRRC10B, RPS3, SPATA18, STAT1, RPS7, H4C3, KLF3, ADGRF1, TUBB4B, HLA-C, RPS6, PCM1, RPL3, DTX3L, BPIFB1, CIMIP1, OAS2, CYP2F1, ZFP36L2, HSP90AB1, C5orf15, CCL5, SPOCD1, DUSP4, APOL4, PSME2, CAST, STIP1, TSPAN1, TKT, STK33, HMGB3, TMEM238, CIMAP3, PIBF1, TNFAIP8, CDK2AP2, TSGA10, NME5, SAMHD1, COX20, EIF4EBP1, NMI, IK, S100A9, RRAD, FN1, CX3CL1, SCGB1A1, DHCR24, PSMD14, SOD2, PPIA, DNAJC10, RPL4, PRNP, HELZ2, DNAH7, SERBP1, CFAP221, HES6, ISG20, CMPK2, MS4A8, TPM1, IFI44L, MT1X, SHFL, CFAP263, SYNE2, TNFAIP2, TYMP, C22orf15, LYRM2, S100A10, EID1, MUC5AC, MYDGF, LMO2, PPM1K, CXCL10, CDHR3, COX6C, CAPSL, CLDN4, OAS3, SACK1A, CCDC17, SAA2, B3GNT5, EIF4B, ZFP36, DNAH12, RBCK1, HSPH1, WDR54, SCGB3A1, ALCAM, CMTM6, CRACDL, HMGN2, SCD, CYP4B1, RPS4Y1, NUDC, FAM229B, TGM2, PRRC2C, MAP6, SFN, RPL26, OPTN, RPL41, EEF1A1, SPEF1
Column: Table_2.xlsx-Supp_Table_02-Gene
Caption: 20 distinct host gene expression profiles (one per cell type in each subset) ( **Supplementary Table 2**)  Click here for additional data file

Genes (531): HLA-C, TYMP, PSMD10, MT1E, HMGA1, FAM3D, IFITM2, CYP26A1, HIPK1, SPATS2L, MARCKSL1, ACTN1, HES4, LMO2, SPAG6, NUPR1, IL6, TKT, CD38, SQLE, IGFBP2, TMT1A, REC8, TCF7, MYO10, LPAR6, KLF7, ROPN1L, SCGB3A1, RPL18, EVL, C21orf58, TXNIP, PERP, AZIN1, B2M, RPS3, PLPPR3, GPX2, MAP1A, ZBTB43, SCPEP1, PEBP1, CFAP276, TMEM190, RAI14, AQP5, MT2A, PPM1K, SMIM22, RSAD2, IFIT2, BST2, PTTG1IP, MYL9, CCDC78, STATH, CCND2, BUD23, HBB, TUBB, RSPH9, F3, UPK1B, ALDOA, SLC34A2, TNC, RPL14, KRT19, RACK1, ANXA1, S100A11, CCND1, HEATR5A, DUOXA2, NUB1, KRT13, DAZAP2, CCNI, SPTAN1, CSTA, PLEKHB2, HLA-A, THBS1, DDX60, RAMP1, SPRR1B, OMG, ZBTB21, OPTN, HNRNPA1, ISG20, ZNFX1, SOCS1, PSMB8, CFL1, SAA1, VPS13D, GPX4, HERC5, CYP2A6, GBP1, SPON2, HMGCS1, EIF4EBP1, CDHR4, KRT8, S100A10, S100A2, HSPB1, KRT14, GLUL, MUC13, CTSH, BBC3, S100P, YWHAZ, PIP, STAT2, CFAP53, PLAAT4, LCN2, COX6C, MESP1, ITGB4, CLDN23, CDH6, SNTN, IFI35, RPL22L1, FDFT1, H2AZ1, SPAG1, AMIGO2, IFI6, ISG15, CFLAR, HERC6, TINAGL1, SCD, RPL3, H3-3B, GCLC, CCNO, TAP1, ATOH8, TXNRD1, RUVBL2, LGALS9, CXCL1, IFITM3, AHNAK, SAXO2, LOXL4, IFNL1, HES1, SLPI, HELZ2, CAPS, NPM1, GTF2I, CCL5, PARP9, PPIL6, ACTB, KRT6A, BTF3, ATP12A, SAMD9L, B9D2, ATP2A2, FN1, PLP2, SERPINB3, PI3, DST, GSN, DUSP4, TNFSF13B, GAPDH, RPS20, CAV1, CDK2AP2, RARRES1, SERPINB2, PDLIM1, PSAP, HMGN2, TNFAIP3, MUC12, GSTA2, INSR, CFAP300, GALNT6, OAS3, ITGB6, EPSTI1, IFI27, PIGR, CCL20, SHFL, SERPINF1, CXCL11, RRAD, KTN1, RHOBTB3, PTHLH, SAA2, CCDC17, RANBP9, IGFBP6, PSMA4, PPP1R2, TRIM31, RAC1, ITGB1, MMP10, MAL2, SAMHD1, IRF7, CCNA1, CFAP126, RPS15, CTSD, WFDC2, RPL5, YBX1, TRIM22, PRSS23, TGFBI, RPLP1, ENO1, TP63, SLC7A5, PLEKHA4, APOL1, TMSB10, TM4SF1, CXCL9, RPS3A, GNAS, ANLN, IFIH1, INSIG1, TCF4, IGFBP3, TPM1, PGK1, SARAF, RPL35, TOP2A, TPT1, TCHH, TFF3, XAF1, IRF1, ZNF706, CCT7, SLC25A5, PML, ODC1, HECTD1, LAMB3, LGALS1, SOX4, TNFSF10, ALOX15, PPP1R15A, PABPC1, TUBB4B, MAPK15, RPSA, UNC93B1, SEPHS1, TAGLN, PTMA, GLRX, RPLP0, MX1, ZC3HAV1, RPS9, GMPR, ID1, ZFP36, BCAM, MMP9, CCT3, NUCB2, PMEPA1, ZMYND10, GBP4, FTL, SLC25A3, RNF213, CALD1, MMP13, RPL7A, DYNLT1, IFI44L, SFN, BPIFA2, TUSC3, RDH10, ZG16B, SLFN5, CMPK2, RPL8, ADAM17, AGO2, MORN2, KRT23, GRN, S100A14, XBP1, H4C3, PTGES3, DYNC2LI1, OAS1, TFPI2, TUBA1A, TNFRSF12A, USP18, HSPA1A, PLAT, LYNX1, NINJ1, HIF1A, MX2, IFI44, S100A16, NQO1, GPNMB, PPP1R16A, CIMAP1B, AGR2, EIF3E, SF3B5, IFNL2, FOSB, LGALS7B, C3, SUN1, RAB11FIP1, RPS8, SAT1, UBE2L6, APOBEC3G, CXCL8, RPL10, BPIFA1, UBE2V2, RPL30, IGFBP7, PLAAT2, SNAPC1, EEF1D, CD151, LAP3, RPL13, GJB2, NFKBIA, PSME2, HSPBP1, MSMB, ANXA2, APOL6, JUN, LDLRAD1, TRIM38, DDX60L, CD59, ATF4, S100A4, CCL2, RPL4, DNAH12, APP, CD164L2, SLC7A11, HLA-E, RNASE1, NMI, CTNND1, PSMB9, CIMIP1, APOL2, E2F7, RPL7, CLU, KRT4, TENT5A, DHCR24, PLAUR, AQP3, LDHA, WARS1, DYNC2I2, EEF1A1, CDS1, CXCL10, CAPN13, IFIT3, SLC38A5, RPS25, CX3CL1, LAMC2, MYH9, EIF2AK2, FTH1, HLA-B, NT5C3A, IFIT1, SOD2, CDC20B, KRT17, CCN1, RPL41, PMAIP1, FASN, VIM, COXFA4L2, ADIRF, HSP90AA1, AHNAK2, MUC5B, IFNB1, SERPINB1, S100A9, DDX3Y, DUSP1, OAS2, RIGI, RPS4Y1, SLC25A6, LYPD2, KRT7, ALDH3A1, CD55, FABP5, USP13, PARP14, TIMP1, EEF2, TMC5, ARPC1B, CYB5A, NCOA7, RPS4X, RPL6, HOATZ, CTSB, PRNP, RPS26, IGFBP5, RB1CC1, HSPH1, MUC1, IFITM1, PFN1, REV3L, HSP90AB1, CEACAM6, ALDH1A3, CCT6A, CCDC74A, AURKAIP1, TRAM1, HES6, MDK, BIRC3, OASL, CCN2, KRT16, HSPA8, ETV7, ACTG1, VMO1, IFNL3, ADH7, GFM1, IL1RN, SDC1, TTC3, WDR54, SERPINE1, POGLUT3, CXCL17, COXFA4L3, MCUB, ADAM15, KRT5, C5orf15, CRIP1, SACK1A, AKR7A2, TUBA1B, CTNNB1, MTDH, BPIFB1, ZFP36L2, PSCA, RPS5, ARPC2, GJA1, BAALC, STAT1, KRT15, ALDH1A1, TNFSF14, PSAT1, SH3BGRL3, ATP5MC2, PCM1, FLNA, RNF6, TGM2, IDO1, GDF15, EFHC1, ZNF487, SAMD9, CAVIN1, IFI16, CEP78, CYP4B1, NEK2, CEACAM5, H1-2, ADAR, SCGB1A1, PTPRK
Column: Table_3.xlsx-Supp_Table_03-Gene
Caption: bystander subsets from the same condition (e.g. WT infected cells versus WT bystander cells; **Supplementary Table 3**)  Click here for additional data file

Paper: PMC9576848
